Gene lists read by software from the paper's tables and supplementary files (Rummagene). Names were converted to human gene symbols, whatever the organism studied; row order is not kept.

Genes (1636): TTLL12, FXR1, DYNC1LI1, MRPS22, EIF5A, GNG10, PRDX1, ANXA4, TUBB8, COPE, OAS3, WBP11, ARHGEF7, RUFY1, NAPA, APEX1, HNRNPR, U2AF2, DNAJC8, GSPT1, ASPH, ELOC, RPS24, SSR4, CAPZB, TRAP1, SUB1, RPL29, SRP68, PPP1R18, PRKAR2A, DNAJA2, KIF5B, AFG3L2, CHMP6, LRRC59, SLC44A1, SUGT1, NHSL3, CLTC, RAB3GAP2, GNB2, SRSF6, ZW10, COG4, RPL10A, NDUFV1, RAB21, CTNNB1, SNRNP70, YWHAG, NDUFB5, CDC37, TCERG1, SRP9, RPRD1B, PPT1, HUWE1, TRAFD1, UNC45A, LYPLA2, G6PD, EVPL, PNPT1, ADIRF, CTNND1, SNX6, PSMD9, CLTB, ANXA5, ILK, SERPINB5, BOLA2, PSMD2, ALDOC, PPID, XPO5, NUCLEOLIN, SUCLA2, MRPL15, CTTN, ATP6V0D1, NARS1, ABCE1, PRPF6, CHTOP, PSMD12, AK4, TAGLN2, DHX9, UCHL3, PPP1R12A, MRPL49, ESYT2, NUMA1, H2AZ2, WASF2, ALDH4A1, CNP, RSL1D1, ATP2B4, TAOK3, SLC27A2, PEBP1, HSPB1, DBNL, ERBB2, NMT1, SNX1, NDUFA6, PRPS2, SPATS2L, RAB5C, RPL11, DPY30, SNRPD3, LIMA1, CAPRIN1, H1-10, EXOC8, CKAP5, YWHAQ, BUB3, OCIAD2, EXOC1, HSP90AA1, NIT2, MRPL28, TBL2, ECPAS, FAM162A, RBM39, NSFL1C, TXNDC12, DPYSL2, AIMP2, NUP214, MT-ATP8, USP14, CTSH, NDUFB8, NDUFS3, AP1M2, ERLIN1, YTHDF2, HSD17B12, GOT2, FEN1, SRSF7, TCP1, COX6A1, CA2, DHX15, PKP1, TRIM28, EFHD2, HNRNPUL2, ITGA2, CAVIN1, NCBP1, NACA, ARHGDIB, NOMO2, ERP44, HLA-F, IARS1, HSPA5, AGR2, SH3BP1, SNAP23, RPA3, ADAM15, HDAC1, ATP5F1B, TPD52, S100A11, PRDX5, CD47, PDIA3, SSBP1, CIB1, PSMC1, SKP1, SRI, RPL19, CYB5R1, STXBP2, SLC25A12, PDCD6, RPL6, MRPL50, MIF, SAMD9, H1-2, HDLBP, DDOST, EPS8L2, FAF2, KRT1, FBP1, NHERF1, PXN, VCL, GANAB, SLC25A10, MAOA, ARHGAP1, DUT, FKBP2, THEM6, MOB1A, RPS14, LRPPRC, TPI1, RPS25, GPRC5A, RPL36AL, CLINT1, NRBP1, DUOX1, CASK, PFKP, DDX46, SLFN5, IPO7, KPNB1, RCN1, MAP2K3, ARFGAP2, STAT1, RDX, SF3A3, SPINT1, EIF3J, ARPC5, ARPC1B, VAMP8, PYM1, TUBA4A, TALDO1, NPM3, PTBP3, MUC4, SMC1A, DNAJB11, PA2G4, ARF6, CSDE1, STXBP3, SCP2, PLS3, ANO1, GLO1, NDUFA7, COPS2, CSNK2A1, HRAS, AARS1, GET3, ACIN1, CPT2, SH3GLB1, SHMT1, VAT1, PSPC1, FERMT1, CDC42BPB, ADAM9, NDUFS8, GNG12, USP10, ALDH18A1, CISD1, H1-5, PRPF4, IPO9, RTN3, TNS3, ACTR3, CYFIP1, H2AC1, NUP93, HNRNPK, SLC25A11, BSG, RUVBL1, ERO1A, ADRM1, SLC16A1, SCCPDH, ATP6V1A, ANXA7, GNA11, NTPCR, GCLM, PPP1CA, TMOD3, LPCAT2, DNAAF5, EEF1B2, EXOC4, ACTC1, ECHS1, ASS1, PABPN1, RPL35A, GSN, ADAR, ANXA1, COLGALT1, PSMB3, DDX17, OAT, SPTAN1, ALDH3A1, ABHD12, COX6B1, RTN4, BRK1, RAB1A, MRPL13, EIF2S1, RSU1, PLCD3, CCT2, LMAN2, ATP5ME, SDHB, GLUL, FUBP3, NEDD8, EWSR1, TOMM6, LPP, TMED9, EIF4H, LDHA, SQOR, PCK2, CNBP, TSPO, MINK1, PROM2, DSP, ITGA3, HP1BP3, ARF5, TBC1D2, SNRPC, RPL9, PDAP1, RPL18, RPL32, CPNE1, OSTF1, EIF4B, GSTK1, RPS19, MISP, UGGT1, FASN, RPL17, NDUFB10, PRDX2, PSMB8, DPM1, CCDC124, TNFAIP2, MTHFD1L, FAM3C, AP1B1, C1QBP, LMNA, SACK1H, PSMA1, GOT1, ATXN2L, RPL7, PSMA2, HACL2, PODXL, MTDH, MDH1, CSTF2, NOP56, RPL28, AP2B1, ODR4, SAMM50, ADAM10, NDUFS2, PDCD6IP, SRPRB, CAST, GART, TFG, SEPTIN10, SRRM2, ABCD3, CPT1A, RPS3, APRT, PYGL, LMO7, SHMT2, VAMP3, ATAD3A, DDT, OGDH, RPLP2, CPSF6, CCT6A, PKP3, ARHGDIA, KIAA1671, MAVS, EIF4A2, CAVIN3, CFL1, PLIN3, SLC20A2, PSMD1, IL18, COX4I1, PRDX6, GEMIN5, NPM1, HINT1, MSN, WDR1, HNRNPC, PPM1G, USO1, LARS1, DGKA, CCDC6, PSMA7, HMGB3, YBX3, LMAN1, AHNAK2, EPPK1, MYO1C, GRN, GNA13, PARP4, RPL23, NPC2, PPME1, H3C1, PCDH1, LMNB1, TAPBP, GNB1, EIF3E, TMED7, PCNA, CSRP1, IVL, KRT4, HNRNPM, RPS28, MSH6, BAG3, IDH3B, DDX1, RPS11, PSAP, SRSF2, HAT1, DNAJC11, NFKB1, RPL37A, CDH1, ACOT7, ALCAM, RIC8A, RAB11B, ECI2, SLC25A22, S100A16, CNOT12, PSME2, CKMT1A, MCU, ARFIP1, EIF5B, TIMM50, H4C1, TSR1, COX7A2, SEC23B, RHOA, PPFIA1, KARS1, AP3D1, VASP, APOBEC3C, NPC1, SOD2, RTCB, COTL1, PPP2R2A, PLP2, AK2, SEC16A, SCRIB, SSB, HLA-C, DNAJC7, GRPEL1, HYOU1, RAB10, COX7C, IFI16, TXNDC17, UFM1, HNRNPU, HK1, CORO1C, SPCS2, METAP2, IMPDH2, GLG1, LYN, DNAJC2, DDRGK1, RPA1, TBCA, UBE2V1, DYNLRB1, MTHFD1, SUCLG1, TPD52L2, SLC35F6, RAB14, CSNK1A1, PTGES, HIBADH, HADH, VPS26A, DDX21, NCLN, CYC1, MCCC1, AP1G1, MRPS23, YARS1, MAP2K1, CD46, CIAO2B, PTGFRN, PDHA1, RTRAF, ABCF1, DARS1, NCKAP1, NDUFB9, RPS15, EDC4, SEC11A, HMGB1, ATP1B3, DCTN1, ATG3, SEC61A1, CHCHD2, KPNA2, SVIL, TRIP10, USP8, RBM3, LRRC1, ATP5F1C, HNRNPUL1, LGALS1, ZNF185, ITGA6, RPS8, RPL35, SRC, TKT, GNAS, ITGB6, ACTR1A, PSMC2, SEC13, IRF6, HSDL2, ANK3, MRPL45, MCM5, NAT10, GSTO1, RPS15A, RARS1, RPL14, EMD, CD2AP, GLUD1, RPL4, GRB7, H2BC14, ACTN1, EGFR, PFDN6, DENR, YWHAE, JUP, EIF3B, ACOT9, TUBG1, UGP2, LLGL2, ERMP1, CS, CD9, MFN2, PSME1, LUZP1, ATP5PD, ATP2B1, LBR, BCLAF1, ARHGEF1, MAP4, EIF4G1, EIF3A, GCN1, RPL13, RALB, CD59, KHDRBS1, GALNT3, STX4, UFC1, HNRNPL, TACSTD2, TMSB10, MYL6, ALPP, PGLS, TPM3, PURA, RPS27A, EFTUD2, RPS23, MAPRE2, DHRS1, PSMB2, VARS1, VDAC1, H1-3, PPIG, MRPS9, NUCB1, VPS18, QKI, HSP90AB1, HIP1R, EIF1AX, CYRIB, MRPL37, TCEA1, ABCF2, MYH14, RPL23A, OSBP, DNAJA1, PSMB4, STT3A, CKAP4, LASP1, PSMD5, COPB2, MPRIP, MARK2, SND1, HSPA1B, ARL8B, PPFIBP2, HMGA1, BZW2, SUMF2, ITGB1, EIF2S2, DNAJC9, TIMM44, SF3B1, NUDC, ATP6V1E1, TRMT10C, DCTN2, SMC3, DSTN, BCAP31, EIF4G2, RAC1, MYO1E, BUD31, MBNL1, MRPS7, STX5, MRPL48, RANGAP1, TUBA1C, PRKCI, SNRPE, RMDN3, PHB1, STK24, H1-0, DLG1, SLC2A1, RBMX, NPEPPS, ITPA, GALNT2, PTK2B, METAP1, RPS6, CSK, NUFIP2, SBDS, UBR4, SOX15, LDHB, NAP1L4, TXN, SERBP1, AAK1, AHCY, INF2, AFAP1L2, NME2, ARPC1A, LUC7L3, NNT, CAT, PTPN1, PAK2, PDLIM5, SEPTIN11, RBM25, TFRC, LRRC47, SF3B3, ALDH7A1, VCP, ZFPL1, TSLIG3B, NIPSNAP1, PSAT1, RHOG, RNF213, EIF3D, LRRC8A, FKBP4, EMC2, RACK1, NIBAN1, SEPTIN9, ATP5F1A, MAPRE1, TSFM, RPLP1, AP2M1, PPA1, ABCC1, TM9SF4, RPSA, DDX47, GNAQ, PKN2, ERH, MYH9, TMX1, UBTF, BCL2L13, FLII, FDXR, B2M, EIF3C, MBOAT7, CTNNBL1, SUCLG2, FLNA, SLC7A1, SLC25A24, TUFM, RPL22, RPS27, H2AC14, ATAD1, VAPB, USP5, NASP, COASY, CANX, TMED10, MARCKS, FKBP1A, FARSB, PPP2R1A, HNRNPH3, SMC2, RPS21, RPA2, RECQL, TCOF1, PSMC5, PSMD11, SLC25A3, PPIA, MAP2K2, COPS4, ATP5F1D, BANF1, XPO1, VPS16, MFF, CRIP1, RAB7A, MIX23, DNAJB1, AK1, NDUFAF4, PLXNB2, NSDHL, COX5B, PTBP1, GORASP2, VPS29, VPS35, PSME3, RCC2, S100A10, DYNC1H1, EMC7, SUPT16H, MYO1D, DSG3, SNRPN, TACC2, DPYSL3, ACAD9, MPP7, RBM8A, SRSF1, SWAP70, ALYREF, SLC27A3, SFN, SFXN1, SCEL, GOLGA5, H1-4, DDX6, FKBP11, MRPL38, XRCC6, FH, PACSIN3, PDLIM1, DBT, PHB2, NDUFS6, MAGOH, STK3, CACYBP, STIM1, NSF, NAMPT, WDR5, TPR, RPL26, TIMM13, TJP1, MLEC, SACK1B, KRT18, CCT4, RAP2B, EIF4A3, ATP5MF, AGFG1, PFN1, UBAP2L, EIF5, WDR77, ANP32A, LAMTOR1, ANXA3, NDUFS1, TES, VRK1, PSMD6, SURF4, SRSF10, FLNB, MT-CO2, PCYOX1, ACTR2, HADHA, MAPK1, TMX2, F3, CALR, STX7, SCO1, EPB41L1, RPS5, PML, SEC23A, PSMA5, EML4, FUBP1, VDAC2, STIP1, TMCO1, GPI, AKR1A1, ST13, RABL6, NDRG1, SNRNP200, DEK, RPS2, ACADM, RALY, SERPINB1, RPL36, YKT6, TPM4, SNCG, SOD1, CSNK2B, CDV3, ATIC, OLA1, PARVA, ARF1, H2AC6, PURB, DHX29, SF3A1, ESRP1, RPL27, APOA1, MYCBP, TIPRL, CTSD, ATP6V1B1, MRPL12, EIF4A1, PAWR, IDH1, AIP, CALU, TBC1D10B, RAP1B, MMP14, PTRH2, HSPA4, FKBP8, MCM7, SMC4, DECR1, WIPF2, PRDX3, MOGS, KRT9, CELF1, PPP5C, SQSTM1, PRPF19, UBA1, PRKCSH, FSCN1, EIF3I, YWHAH, VTA1, SLC25A1, XRCC5, GAPVD1, RAN, SPTLC1, U2AF1, TLN1, CRABP2, PSMC6, PDIA4, ACTN4, MYDGF, WASL, CNPY3, C6orf132, AP2A1, HSPD1, CLUH, PKM, RPS10, RBM4, RPS3A, NDUFA5, PARK7, RAB8A, HDGF, LPCAT4, MCM4, TPT1, VPS4B, WARS1, SSR3, SLC1A5, DNM1L, COPS3, RBBP4, RHOT2, IPO5, TWF1, PPP2CA, GSK3B, ATAD3B, CCT3, CLPX, AGPS, TAF15, CYCS, BAIAP2, SPAG9, PSMA6, EIF3H, SNX5, HNRNPA3, PGD, HSD17B4, ATP1B1, NDUFA13, CORO2A, SNRPF, LSR, TOMM40, ARL6IP5, IMMT, THRAP3, GIPC1, CHLSN, CDK5RAP3, TAP1, STK26, PMPCA, AHNAK, NUP88, IGF2BP2, RAB1B, ARPC3, SSRP1, VAV2, RPL27A, COPZ1, ADPGK, FUS, ACADVL, SF1, EIF3F, HIBCH, APOO, ECI1, HSPE1, LARP1, RPL10, NOP2, OPA1, ERLIN2, PGK1, ECH1, SERPINB2, PICALM, RPS20, F11R, P4HB, MACROH2A1, MCM3, DSC3, DLD, TOMM34, EPCAM, NCSTN, TXNDC5, HPGD, EIF1, HLA-B, TARDBP, RPLP0, HNRNPA2B1, STAT3, NXF1, S100A14, EEF2, ILF3, RUVBL2, SYK, MYO1B, CBR1, ARCN1, SRSF3, SNRPD1, UBA5, MICOS13, CHCHD3, LGALS3, ESYT1, KHSRP, CYB5R3, FXYD3, SYNCRIP, UTRN, TMSB4X, ATP1A1, PTGES2, ALDH9A1, NECTIN1, NDUFA8, RMDN1, DDX39B, RPN1, RAD50, CORO1B, ARL1, DIAPH1, PSMC4, MYBBP1A, CAPNS1, MRRF, RPL31, ANP32B, TARS1, RPL34, ATP2A2, LIMS1, SH3GLB2, ILF2, PLEC, H1-1, EIF3G, ENO1, CTNNA1, EIF3L, FHL2, CHP1, MANF, TIAL1, BPNT1, EPRS1, MYOF, PSMD14, COPA, LUC7L2, ETFA, EHD1, RPL15, SRRT, COPG1, LSG1, YWHAZ, EIF2AK2, IST1, ATP5PB, ETFB, TRIOBP, HTATSF1, PLXNA2, TRA2A, CCT7, MRTO4, PABPC1, TJP2, SEC24C, STK39, ACTG1, GOLGA2, AHSA1, CYB5A, TRIM25, FKBP3, EIF2B3, DRG1, ETF1, EMC1, FBL, DYNC1I2, ACSL3, SCAMP2, ERP29, RPS7, MACF1, HMGB2, PSMB6, USP7, CNDP2, RNH1, LAD1, PFDN5, TOM1L2, RPL3, RAB2A, SLK, SLC27A4, YWHAB, NDUFA2, LAMP1, GDI2, RPS18, NOB1, LGALS7, NDUFAF2, RANBP2, ARPC5L, CAMK2G, ATXN10, IQGAP1, HSD17B10, CAP1, PGAM5, RDH11, MCM2, GNAI2, NDUFB4, ITGAV, U2SURP, RNPEP, ALDH3A2, DYNLL1, GLRX3, SFXN3, MYO6, COPB1, SAFB2, GIT1, DTX3L, PTK7, SNU13, COX6C, C1orf116, UQCRH, RPL30, UPF1, ACTL6A, PUF60, POLDIP3, PAFAH1B2, G3BP1, PSMA3, TM9SF3, VPS11, ACAA1, FMR1, DDX19A, ATP5PO, BAX, NTMT1, DAZAP1, CARS1, S100A2, ACACA, SRPRA, BAIAP2L1, EZR, CNN2, EIF2S3, UFL1, GPNMB, PGAM1, UQCRB, S100A6, CAPG, ACLY, COPG2, CIRBP, UACA, MDH2, CCT8, ACAP1, ABI1, PSMD13, FLOT2, SERPINB6, LAMP2, GTF2F1, PTGES3, EXOSC6, SGPL1, XRN2, TRIM29, NPTN, OTUB1, NOP58, SRP14, PPIB, RPS4X, SF3B2, PCBP2, ATL3, PDCD4, SNRPA1, EEF1A2, KTN1, PPIF, SERPINH1, EPN1, CHMP4B, TAP2, NIBAN2, PKP2, MRPL39, SEPTIN7, HNRNPDL, RCN2, BAG6, RAB35, PSMD7, TXLNA, SEC31A, NELFE, GOLGB1, ATP6V1H, SRSF5, ENAH, PDLIM2, UQCRFS1, AIFM1, CAPN2, HNRNPA0, MICALL1, ALDOA, RPL18A, RPS26, PLSCR1, EEF1D, RBM14, HNRNPD, CAV1, FLOT1, CD276, IRF2BP2, GALNT7, CAD, RPL38, TXNL1, SLC25A6, ANXA2, CYB5B, ACO2, HNRNPA1, SEC62, CPNE3, TMPO, NDUFA9, STAU1, CTNNA2, COL17A1, PRKDC, FARSA, CNN3, RPS16, EHD4, PPP1R13L, PSMB1, PRRC2C, BCAM, RPL5, H3-3A, NOLC1, EEA1, PDHB, PYGB, DCPS, PAFAH1B1, SET, APMAP, MYO18A, HNRNPH1, TNPO1, NDUFA10, LGALS3BP, IGF2BP3, CTSB, ANXA11, ARPC2, CCAR2, IDH3G, ITCH, SNW1, RRAS2, SCFD1, TIMM9, DARS2, NAA15, LRRFIP1, DYNC1LI2, SEPTIN8, EEF1G, GSR, RAE1, HSPA8, PSMC3, PSMD3, ZYX, RCC1, CNPY2, RANBP1, LLGL1, SORD, TOMM22, CDH3, SARNP, PSMD4, RPL21, COX5A, PARP1, DDB1, STOML2, NUCKS1, PRXL2A, SH3GL1, GSTP1, PLOD1, SNX12, EIF3M, G3BP2, EIF4E, PBDC1, SPTBN1, SDHA, SLTM, MRPL4, PIGK, SRP72, PABPC4, HSPA9, IDH3A, DNAJC3, TM9SF2, IGBP1, EIF3K, EIF2A, RRBP1, DSG2, CDC42, HNRNPF, HADHB, SEC22B, RPL7A, LETM1, PRKRA, RPS13, CD44, FBLIM1, PPL, PDLIM7, UBE2I, PIR, IPO4, TRA2B, SNX2, RPS12, HLA-A, ACAT2, PRPF8, UQCRC2, KIAA1217, HMOX2, API5, PPP1R7, PCYT1A, PCBP1, CSE1L, ZC3HAV1, SLC25A13, SEC61B, LMNB2, KPNA3, YBX1, PGRMC1, PCMT1, STRAP, SRSF11, RAB6A, MCM6, KGD4, VAPA, COMT, MTCH2, ATP6V1G1, ATP6V1B2, NDUFS5, CNOT1, PAICS, RPN2, EDF1, GMPS, FAU, PMPCB, NUDT21, AKAP13, CLIC4, UMPS, PARP9, SLC25A5, SHC1, CHORDC1, RALA, CLIC1, UCHL5, DNAJC13, SNRPD2, PDLIM4, MACROD1, RPL12, VPS45, UBXN4, EHD2, EEF1A1, GNAI3, TRIM16, PCNP, CCDC47, PSMB5, TP53, GOLGA3, PACSIN2, MCTS1, SLC7A5, PDIA6, EIF6, SCAMP3, RPL8, PLOD3, LAMB3, CAPZA1, PPP1R8, LIN7C, FKBP15, PIN4, DKC1, TRIP6, CAPZA2, PLCB3, PSMA4, PPP1CB, NANS, HGS, PDCD10, MATR3, ELAVL1, UQCRC1, TUBB4B, MYL1, VDAC3, NDUFV2, TOR1AIP1, PSMF1, TMEM41B, DDX42, RPL24, DDX3X, ALDH1A3, TECR, PRDX4, TUBA1B, LYPLA1, RPS9, ACAT1, TSG101, ATL2, PHLDA3, BID, NONO, DLAT, CCT5, HSPH1, MTPN, M6PR, NDRG3, MIA3, ARPC4, AIMP1, RPS6KA1, FAM120A, SLIRP, RBBP7, AP2A2, XPO7, CRYZ, SERPINB13, TFAM, CBX3, RPL13A, PHGDH, ITGB4, TJP3, DNM2, RAD23B, DDX5, DLST, DIP2B, MEAK7, CRIP2, CAND1, MYL12A, SMAD3, ZDHHC5, PSMB9, MVP, RBX1, AUP1, UBE2N, PMVK, SF3B5, IARS2, ANXA8, SLC3A2, CDK1, NAP1L1, SFPQ, BTF3, ATP5PF, GPD2, HNRNPH2, HTATIP2, SNX3, RPS17, EPHB2, TOMM70, HNRNPAB
Column: mmc6.xlsx-Predicted_labels-gene_name_A; mmc6.xlsx-Predicted_labels-gene_name_B; mmc6.xlsx-Prediction_scores_per_class-Unnamed_6
Caption: number of translocations (Figure S13A). The output of the algorithm can be found in **Data S5**  Data S5. Translocation predictions, related to Figure 3Translocation events predicted by the TRANSPIRE algorithm in HaCaT cells upon UVA exposure

Genes (1630): CCDC6, LXN, DDX20, NEDD1, NOL9, RANBP10, PIGK, CYP51A1, PUS7, LRRC47, LAS1L, NUDT5, IPO9, PAM16, APOBEC3C, SYAP1, LNPEP, MRPL15, TIMMDC1, SCYL1, PPP1R7, ACBD3, PUM3, MAVS, TECR, SUGT1, COPS7A, FAHD1, RDH10, TMED3, AGPAT5, IKBKG, SELENOO, RPL36, GOLM1, TMEM126A, PDP1, SCRIB, LPCAT2, EHBP1L1, DDX24, AARS2, EHD4, ZYX, HACD3, TBCD, CYFIP1, REXO4, CDC42BPB, FAM114A2, CISD1, NELFB, COPS8, NPLOC4, ADIRF, STX12, NAA25, GFUS, ISOC2, RRS1, SUN2, ADAM9, EXOSC7, PITRM1, MOV10, TERF2, PWP2, COG5, TREX1, ATP6V1F, WDR43, HDGFL2, SYMPK, PARP14, MRPL47, EHD1, MRPL9, ATG3, SND1, FBLIM1, NEDD8, EIF2B3, CNN3, BICD2, COPG2, IWS1, MBNL1, FAM50A, SF3B2, RPS27L, COPS3, TM9SF3, RAB8B, FTO, HDHD2, RRP12, RNASEH2B, PPIL4, NNT, ARFGAP1, NDUFA13, PRRC2C, TMEM87A, PDF, RAP2C, HNRNPLL, APOBEC3B, WDR82, AP3M1, UPF3B, ILK, SACM1L, KDM2A, EXOSC1, DNAJB12, WDR3, FARSB, RSU1, COTL1, SRPRB, PKP1, TSLIG3B, LSM14A, SEPTIN2, THOC3, DPF2, DIABLO, TIMM13, MRPL14, CWC15, CYFIP2, LTV1, SWAP70, NUDC, MTHFD1L, AFAP1L2, MAP1S, KRI1, TES, TM9SF4, DDX27, MRPL17, PKN2, DOCK7, NUP37, RCC2, UPF2, RABL6, XAB2, TIMM21, SQOR, RDH13, MTCH1, ACOX1, DCAF8, SMARCE1, RAB3GAP1, ASCC2, PTPA, TRMT61A, PGAM5, NHLRC2, HOOK3, MRPS7, PDRG1, SLC25A22, THRAP3, REPS1, PGM2, DDRGK1, TFG, EXOC4, GOLGA1, NOB1, MAPRE2, BMS1, CHMP4A, GEMIN5, PDCD11, DCUN1D1, VPS26B, DYNC1H1, YTHDC1, S100A14, ZFHX3, LARP4, CHORDC1, TIGAR, RPS6KA1, UFC1, RAB18, PNO1, FAM162A, GPNMB, ABCF1, NDRG3, EFHD2, MRPL24, MEPCE, LARP1, STOML2, DYNC1I2, ZC3H4, EXOC7, RABGGTA, RTCB, PTRH1, TBL2, KNOP1, NAE1, FCRL3, DHX29, NHSL3, SLC39A7, PAWR, COBLL1, PROM2, RAD50, UPP1, THOC6, UBAC1, SSR3, MAD1L1, MIX23, PDS5B, CRLF3, TBCB, EMC1, TXNRD1, TSSC4, ATXN2L, COX20, LRRFIP1, LARS1, DDX23, PRXL2A, SART3, NUDCD3, NDUFAF1, HM13, SMC3, PBDC1, NCAPG, MYO6, PANX1, MUC4, TOMM34, AP1M2, YIPF4, TMCO1, BRIX1, ALKBH5, NUDT4, SMN2, PARP9, GLYR1, ANP32B, CHP1, RMDN3, H2AC6, TBC1D10B, PHF5A, RBM12, ATAD3A, BROX, TSG101, CDC5L, PPIL1, ACOT13, MRPL49, CUL1, CNDP2, ACAT2, MICOS13, TMC4, NDUFA9, NOSIP, XRN2, COG2, ACOT11, GALNT5, DDX21, RIN1, PEA15, MAPRE1, STAM, PHLDB2, STUB1, TNPO1, NAT10, SPRYD7, MYD88, DDX46, PA2G4, FRMD8, RICTOR, NPTN, RHOT1, DAZAP1, PTGES2, MGST2, TXNDC5, SSU72, CDC42EP4, NOC4L, CAVIN1, ACIN1, LRSAM1, XPNPEP1, HADH, ECSIT, BCL2L13, ZNFX1, CAMK2G, SF3B5, AUP1, MLEC, TTLL12, ADPRS, PUF60, ORMDL1, LEMD3, EMG1, PDCD4, MPRIP, TOM1L2, SPNS1, TEX10, ABHD12, PPA2, API5, CHD4, TXLNG, TIMM50, GMPR2, SH3BGRL3, SEC62, S100A13, TPRKB, HNRNPAB, NLRP2, MRRF, ANKZF1, ESRP1, CTTN, GAPVD1, EIF2B4, NDUFA5, NONO, NEK9, TPRN, CELSR2, TTC1, UPF1, ARL8B, INTS3, CCDC47, SLC30A7, CNOT2, GPKOW, KDM3B, DPYSL2, ZNF598, TPRG1L, SLAIN2, SNX12, OCLN, DYNLRB1, DHRS7B, NUBP2, GLOD4, COA6, RBM15, HSD17B8, PTCD3, AASDHPPT, PRPF19, PIGT, SRRM1, PRMT1, DHRS7, TJP2, REEP4, STRAP, GOLGA5, SUCLG2, NAGK, TLN1, PCBP2, GUK1, SAMM50, POFUT1, GRHPR, HERC4, UBE2V2, SPPL2A, DTX3L, MRPL51, MFF, ETFDH, AAMP, FAF2, NUCKS1, CLIC4, STX18, C1orf198, TSTD1, VPS4A, LBR, PIEZO1, TTC27, TRIP6, OASL, HDAC2, PABPN1, GIGYF2, PTK2B, SQSTM1, SPOUT1, NOLC1, UHRF2, GON7, ALG2, UHRF1, MRPL10, ATL2, TBC1D15, TPX2, RSL24D1, ATXN2, MOGS, ERP44, AGK, NADSYN1, GANAB, CHCHD2, RIC8A, QTRT1, DBNL, HCAR2, PYCR3, TRIM47, EDC4, PCYOX1, EML4, CPSF2, RPUSD2, FLOT2, SLC25A24, CRYBG1, SRRM2, HINT2, PPP6R3, PRP4K, VPS35, NLN, BZW2, BPNT2, ERGIC1, CHMP6, IRF2BP2, GTPBP4, CELF1, POLD3, MRPL39, NUP205, CD109, CHERP, NOP10, NOP16, PCBP1, CLINT1, SLC30A1, LHPP, EIF3K, CUL4A, RPL36AL, OLA1, MRPL18, NDUFAF2, SH2D4A, RELCH, TCF25, RBM33, PTPN23, HSD17B10, GADD45GIP1, SPIN1, NECTIN2, TMX3, JPT2, WDR33, NAP1L4, TUBB3, CD276, C8orf33, CCT7, DHX38, PPA1, ARHGEF2, TMX1, TOMM22, H2AZ2, RNPEP, OSGEP, EHD2, VTI1A, ACSF2, PHF6, PSTPIP2, AHNAK2, MIA2, LAMB3, EXOSC5, FHL2, FIP1L1, MTMR1, ANKMY2, BLMH, RTF2, HYPK, LACTB2, UBE2O, ZDHHC5, RAB21, C8orf82, ELAVL1, CCDC86, KCTD12, ATXN10, NIBAN2, CORO1C, CPSF6, UNC93B1, EXOC2, NDUFAF4, MICU1, RTF1, FSCN1, DUOX1, PPIG, TOR1AIP2, RDH14, QTRT2, GCN1, TBC1D2, WDR77, RBM39, ZC3H14, FXYD3, NUMA1, RABGAP1, PACSIN2, STAG2, NAA15, PKP4, SLK, P3H2, UBR4, SPC24, MCM6, H3C15, UTP4, GNPNAT1, CDC37, DHCR24, CYP2S1, RUVBL2, VPS36, TAF15, MRPS27, NXN, THUMPD1, NUP88, ATP6V0A1, NCKAP1, CHLSN, LMO7, HDAC1, ARFRP1, VSIR, ABCB6, GPRC5A, PYCARD, BCLAF1, DIDO1, MRPL32, GRWD1, F11R, MYDGF, RHBDF1, KIAA2013, MLST8, WIPF2, DOCK9, LSM5, SMARCC1, UBE2V1, TCOF1, RBM27, ADNP, PISD, ELOVL1, DPP9, ALDH16A1, PDLIM5, GTF3C4, MRPL37, HPDL, GNG12, PDCD6IP, DLGAP4, MRPL16, LIMA1, ATAD3B, APIP, PON2, MTDH, HMCES, NELFA, PFDN5, DDX56, PBK, SNRNP40, CTPS2, DDX50, PELP1, PICALM, RCN1, OTUB1, GNL3, TRMT10C, SLC35F6, NOP58, LSM7, KLF5, UGP2, LARP4B, ZCCHC8, GSTK1, CFAP20, TKFC, PLSCR3, SEPTIN10, ALCAM, DOHH, BAIAP2, CARMIL1, CAB39, CDK12, PSMD5, PPIL3, PDXDC1, ARMC1, PRR14L, SLC25A13, RBM8A, NUP54, SLIRP, MRTO4, DNPEP, LPCAT1, FAR1, ACAP1, VPS11, WDR12, SAFB2, NDRG1, TRA2A, CORO1B, HSPH1, SFXN2, PSMF1, HYOU1, MISP, EML3, PALS1, MACROD1, EIF4A2, HTATIP2, ABI1, TOLLIP, POLE3, ATAD1, ISOC1, THEM6, CCDC9B, LRWD1, MRPS17, LYAR, ARPC1A, TRIM25, OSBPL8, NDUFA12, VPS51, PDE12, CYP4F12, SCLY, PCK2, CARHSP1, NECTIN1, MEMO1, PCM1, NSUN5, PPP1R14B, VANGL1, ANAPC1, DSG2, VPS16, ST14, KIF2C, SH3GLB2, MAK16, TXNRD2, ZC3H15, TMX2, EIF4EBP1, INF2, GATAD2B, CFL2, HEBP1, ERAP1, RNF167, NUP35, AARSD1, WDFY1, NCEH1, QKI, TRMT6, ZDHHC13, ANKHD1, DDX39B, SPAG5, CAND1, SMU1, DCTN1, MIOS, EXOC1, SUPT16H, FAM91A1, LNPK, MCCC2, SFXN3, NKAP, DNAJC9, TMPRSS4, SERPINB13, BKGD, PIGU, GATAD2A, ABHD17B, CDV3, MCU, CLPB, PARK7, STT3B, PARVA, EXOSC2, CGN, DAAM1, ZC3HAV1, CARD19, SPATS2L, CMAS, TSR1, SCYL2, EPS15L1, PPCS, VPS37B, ARRDC1, OCIAD2, PDLIM7, PHPT1, STX8, TMEM109, ANKLE2, DNAAF5, KHSRP, SAMHD1, TBCE, RRP15, NACA, UFD1, ARHGEF1, RBM22, TPBG, MRPL1, DUOXA1, MGME1, PPP1R18, ERO1A, PPP2R5D, PFDN4, SNX27, TNPO3, COG1, RBPMS, DIMT1, TRIP4, TMOD3, NDUFAF3, MRPL45, MRPL44, EXOSC8, CCAR1, ARHGEF16, RBBP6, CCAR2, CHMP5, PTPRK, CCDC124, MCTS1, MRPL21, ANXA8L1, FGD3, LSG1, AFG3L2, PLEKHA7, ZNF622, TOR1AIP1, RPRD2, TSLIG2, ABCF3, ARMC10, ATP5MK, STXBP2, SPECC1, CACYBP, HSPBP1, WASHC2A, MYCBP, ENDOG, EIF4H, LEMD2, SMN1, ZNF787, GAR1, LAMC2, TRADD, POF1B, DDX19A, FUBP1, HECTD1, CWF19L1, SERBP1, TBC1D5, MRPS18A, PPME1, MRPL50, MVP, TRIM29, ROCK1, RUFY1, GRPEL1, DCP1A, CCDC51, PCYT2, NAPRT, SEPTIN11, LRRC40, FAF1, NTPCR, SLC1A5, VAMP8, UBR7, SFXN1, HDHD3, VTI1B, PI4K2A, DHRS4, RDH11, PIN4, METTL26, RCN2, MFN1, TMED4, PTGR1, USP9X, FAM120C, HIBCH, CPSF7, SKIC8, ZFYVE19, RAB11FIP1, VPS33A, STARD13, PLCD3, BZW1, ADI1, KARS1, LSR, COPS4, OSTF1, NUDCD2, RALY, GORASP2, GALE, PAAF1, ABCF2, DNAJC19, OGFR, POLDIP2, GPALPP1, GRIPAP1, DDX54, UACA, CUL4B, RBM28, DCTPP1, PDLIM2, NIT2, TRMT112, ANP32E, RAB22A, MRPL4, SLC12A6, ARFGAP2, MCCC1, NRBP1, PDCD10, DHX8, SRRT, FARSA, DLG3, ASB9, PPP1R13L, AAK1, CACTIN, ANKFY1, EDC3, CSRP2, SEH1L, ABHD10, FERMT1, SF3A2, USP7, MRPL40, KIAA1217, TSLIG3A, DBR1, CDCP1, NUP93, TST, MTX1, DCTN2, USP10, KIFC1, TUBGCP2, RPF2, NUDT18, PROCR, ELAC2, TAB1, NCOA5, CDC42SE1, CNN2, NT5DC1, DHRS1, STIM1, ELOB, ADRM1, GLG1, DIS3L2, CKAP2, RBM26, VRK1, NUFIP2, WDR11, ATL3, HDHD5, COG4, PUS1, ANO6, STK39, COG3, C6orf132, ISY1, MINK1, MRPS18B, GLRX5, RUVBL1, NAXE, FOXRED1, UBAC2, SLTM, PSMD6, TSPAN14, EIF1AD, NIFK, TRMT1L, S100A16, PLAA, COL17A1, GINS4, HNRNPD, SPCS2, WDR18, ACBD5, DCXR, UBQLN1, DNAH1, ANLN, MYOF, PRSS8, YTHDF3, VPS33B, SH3GL1, FASTKD4, EXOSC4, STK38, DCPH1, TMA16, RNPC3, RBBP7, TNIK, EBNA1BP2, CNOT12, FKBP15, PMVK, EPN1, ASAH1, RPL7L1, MVB12A, RBM17, OCIAD1, UTP6, MYADM, PIN1, SAR1A, MAGT1, SAFB, NUSAP1, DDX18, NUP188, SEPTIN7, PPFIBP1, ADISSP, ZNF830, KIAA1671, SYVN1, TMEM245, NOL6, KYAT3, GRB7, PIP4K2C, SUPT6H, YARS2, STK24, PIP4P1, RAB1B, ERCC6L, AFG2A, RBM4, METTL1, NDUFB9, EIF2A, DMBT1, SRPK1, COPG1, ABRAXAS2, FNDC3A, TMTC3, WBP11, SPART, CDC50B, DCPS, KPNB1, UBP1, GNA13, MRPL27, CHCHD3, CPNE1, CCDC50, CHID1, YME1L1, RAB3GAP2, SCAMP4, ITPK1, VCPIP1, DPM3, NIPSNAP1, MOB1A, RIOK2, RABL3, DAB2IP, GRHL2, KIDINS220, DNAJC7, NT5C3A, HNRNPUL1, AAMDC, CERS2, COA7, APOOL, TMEM165, PACSIN3, EXOC6B, ARFGEF1, C17orf75, LAMTOR2, KTI12, LPCAT4, DDX42, VAMP3, MIA3, RNF114, MARK2, MAT2B, COPS5, CIB1, TRIM56, SLC12A9, SEC23B, VAPA, EIF3A, DNTTIP2, FTSJ3, ERBIN, CLASP1, LUC7L2, RNF20, RTKN, POP1, EPS8L1, MAP7, IL18, ABHD14B, DIP2B, CDK5RAP3, TSN, RPRD1B, SCCPDH, ZC3H18, NDRG2, IMMT, BAIAP2L1, SUMF2, HACD2, GALNT7, TP63, PAXX, HP1BP3, EPS8L2, EIF3C, APOO, COLGALT1, SMARCC2, ITCH, ILKAP, TIMM8B, PCNP, DDX19B, RAVER1, TXNDC17, MRPL38, MRPS23, PSME3IP1, SIN3A, NSDHL, TMEM123, MRPL43, MRPS28, PARP4, SACK1B, DPP3, EIF3M, GBF1, L2HGDH, PITHD1, DNAJB11, SZRD1, DCAF13, HDDC3, FNDC3B, PTGFRN, RMDN1, LSM2, DDX17, LLPH, EEA1, PEX16, ERLEC1, ALYREF, SRR, NECTIN4, ESF1, ARHGAP23, UTP18, MAPK14, CSNK1G1, SYTL1, ENOPH1, MYH14, ERMP1, DDX1, TOMM6, NUP210, TUBB2B, PPM1L, ADAM15, STEAP3, NFS1, NECAP2, NELFCD, PTRH2, LRRC1, MBOAT7, ATP5IF1, ECHDC1, SREK1, JPT1, PAIP1, CHMP4B, RPE, XPO5, MRPL54, SH3BP1, WLS, SMC4, DECR1, PKP3, GBP4, SCFD1, APMAP, UBAP2L, ARFGEF2, AP3S1, MAP4K5, FANCI, FUBP3, OPTN, SLCO3A1, PRPF8, CRNKL1, DPY30, TRIM14, SLC25A10, FIS1, EXOC8, SRSF7, ALG9, DERL1, PDAP1, MRPL53, CHTOP, SACK1F, TMT1A, NPEPL1, SPTAN1, GSDMB, TNS3, HSD17B12, ARPC5L, REPIN1, MRPL23, ITPR3, PNPLA6, SEC63, DDB2, RANGRF, STK26, DNAJC2, CYB5R1, SNW1, PRRC2B, RTN4, RNPS1, SF3A1, EXOSC3, EPB41L1, AAGAB, GOLPH3, NLE1, DNAJC10, RAB35, SUPV3L1, GMPPB, SEPTIN9, PREB, FBXL20, CARM1, CIAO2B, PTGES3, KLHDC4, PSAT1, NUDCD1, MRPS31, MYO5B, ESYT1, USP47, ATP6V1H, EIF2B1, PLXNA1, CTTNBP2NL, DHX30, PUM1, SPRYD4, BAZ1A, SYNE2, PAFAH1B3, SRP68, PIH1D1, STING1, MMS19, UBA5, AP1M1, KNSTRN, SAE1, OSBPL3, PLEKHF2, TTN, SNX5, SLC38A2, TUBA1C, FKBP11, DHRS9, DICER1, ITPA, BCCIP, CNPY3, MRPS30, LRRC59, SLC44A1, MACF1, C12orf57, NMD3, SLC27A4, LSM12, TUBB8, SURF2, UGGT1, NCAPH, PNPT1, DPYSL3, MARCHF5, SRXN1, ACO2, GFM1, ERC1, HEATR1, LSM14B, LASP1, UBA2, UTP14A, TIMM29, BAZ1B, H2AC21, HSDL2, SUCLA2, CNOT10, CALML5, EIF3L, SBDS, AAAS, PPP2R5E, TRIP10, RBM42, NDUFA11, NAA50, C1orf35, MMGT1, USP39, PSME2, NCSTN, LRRC57, ISYNA1, SPCS1, TWF2, NUP50, RABEP2, RACGAP1, LUZP1, MIPEP, CDC73, GIT1, RABEPK, GOLGA7, PKP2, NXF1, MYG1, EFTUD2, SACK1H, COA3, HIGD2A, CHCHD6, SMC1A, NDUFB11, CYRIB, PLEC, CPSF3, ZFR, NUP133, BOP1, PSMB7, IPO4, ABHD11, HUWE1, BAK1, AKAP1, VPS18, DIS3, H3C13, TUBGCP3, UAP1, IRF2BPL, ADPGK, SYNE1, MEAK7, MPP7, NTMT1, TAOK3, PSMD13, TBL1XR1, FKBP8, APOL2, SKIC2, KIFBP, PALM2AKAP2, DNAJC11, IFI16, CC2D1A, LLGL1, SKIC3, PAK6, NOMO2, PLS1, LAMTOR3, WDR75, DDB1, ECPAS, UTP15, H1-10, TM9SF2, HOOK1, LIN7C, OXA1L, CORO2A, MRPL11, SEPTIN8, SSH3, TMEM41B, PRPSAP1, TRIP13, NIF3L1, MRPS26, MAIP1, SNTB2, TNS4, DSC3, ODR4, ELOC, DDX47, SDAD1, ADGRF1, USP15, VPS13C, FAM120A, SF1, DERA, BTF3L4, SF3B3, ZNF326, CEACAM7, MBLAC2, CHMP3, DDX60, EXOSC6, NR2C2AP, WDR74, SNX6, TACO1, ARL6IP1, DHCR7, CROT, CHTF18, MZT2B, MRPL13, C1orf116, UBA3, DRG1, NCAPD2, PPAN, LZTFL1, CIAPIN1, ANO1, TPD52L1, NHP2, PRPF31, MTCH2, YTHDF2, DARS2, TMEM205, TP53RK, DHX36, GALNT3, RTRAF, PHLDA3, PNN, NIP7, CNPY2, CDC42SE2, TUBB6, MRPL48, SH3GLB1, VPS45, H2BC14, SF3B6, CAPRIN1, VTA1, GGH, KTN1, NANS, FAM3C, TMEM192, RHOT2, EMC2, SCARB2, NSFL1C, CIRBP, UNC45A, CKAP5, VPS29, GOLGB1, POLDIP3, CTNNBL1, TMEM43, ABRACL, LRRC8A, PSMD1, ALG5, RAB11B, OAS3, ARL8A, TUT7, G3BP2, ELOA, TRIOBP, CAVIN3, RSF1, HINT3, PPWD1, SDF2, XPO7, VAT1, RRBP1, PDIA6, ARHGEF7, SDF2L1, ZFP91, DNAJA3, RNF213, LYRM7, PIGS, LPP, RETSAT, SCRN2, VPS28, EVPL, IGF2BP2, ASCC3, MRI1, BACC1, RWDD1, RAB11FIP5, RBM14, SNX1, HBS1L, GALM, SPATS2, MYO18A, PHB2, PURB, IARS2, PYM1, TSNAX, PFDN2, EMC7, H3C14, TOR4A, TMED7, DDI2, ZGPAT, ENAH, UBE2Z, PSPC1, MAL2, PNPO, SF3B4, PWP1, TMED2, SEC23A, C9orf78, GALNT12, MRPL46, NIT1, EMC3, TMED9, REEP3, ACAD9, LEO1, STRBP, UBAP2, SURF1, CLIP2, H2AC14, ACOT9, NCLN, UBXN4, LLGL2, MRPL2, BRK1, AP2M1, NIBAN1, GNL2, RANBP3, REXO2, MRPL22, ARL15, TIMM9, THYN1, MED15, DYNC1LI1, MYBBP1A, ERGIC2, PPFIBP2, PHLDA1, MICALL1, TMEM126B, LAMTOR1, VDAC3
Column: mmc6.xlsx-Prediction_scores_per_class-Unnamed_1; mmc6.xlsx-Prediction_scores_per_class-Unnamed_4

Paper: PMC8971936 (part 1 of 2)
